Paper: PMC7928381
Source: Rummagene, which extracts columns of genes from supplementary tables. Genes are given as human symbols even where the study used another organism, and not in the table's order.

Column: DataSheet_1.docx-3-Gene_symbol
Caption: (stable disease and progressive disease; n = 14). Patients’ clinical characteristics are shown in **Table S1**  Click here for additional data file
Genes (412): ACKR3, ACSL1, ACTA2, ACTG2, ADAMTS2, ADGRA2, ADGRG2, ADRA1B, ADRA2A, AEBP1, ALDH1B1, AMIGO2, ANGPTL2, ANTXR1, ANXA2, ANXA6, APCDD1, APOD, AQP1, ARHGEF25, AXL, B3GNT9, BAG3, BASP1, BGN, BHLHE40, BMERB1, BMP1, BMP4, BNIP3L, BUD23, C11orf96, C1QTNF1, C1QTNF3, C1QTNF6, C4A, CALB2, CALD1, CAV1, CAV2, CAVIN1, CAVIN3, CCDC80, CCL11, CCL21, CCN1, CCN2, CD248, CD93, CD99, CDC42EP2, CDC42EP3, CDH11, CDK14, CDKN2B, CEMIP, CERCAM, CFH, CHN1, CHPF, CHST11, CHST14, CHST15, CHSY1, CILP, CILP2, CLDN11, CLEC11A, CLIC3, CMTM3, CNN1, CNN2, CNN3, CNPY4, COL10A1, COL11A1, COL12A1, COL15A1, COL16A1, COL1A1, COL1A2, COL26A1, COL3A1, COL4A1, COL4A2, COL5A1, COL5A2, COL6A1, COL6A2, COL6A3, COL8A1, COL8A2, COLEC12, COMP, COPZ2, CPE, CPXM2, CREB3L1, CRISPLD2, CSGALNACT2, CTHRC1, CTSK, CXCL12, CXCL14, CYB5R3, CYP1B1, CYP27A1, DAAM2, DCN, DES, DIPK1A, DKK3, DNAJB4, DNAJB5, DNAJC1, DNAJC22, DPYSL3, DUSP1, ECM1, EDNRA, EFEMP1, EFEMP2, EGFL7, EGR2, EHD2, ELK3, ELN, EMILIN1, EMP1, ENC1, ENG, EPDR1, ERRFI1, ESAM, ETS1, F13A1, F2R, F3, FAM114A1, FAM20A, FAM20C, FAM89A, FAT1, FBLIM1, FBLN1, FBLN2, FBLN5, FBN1, FBXL7, FERMT2, FHL3, FIBIN, FILIP1L, FKBP7, FN1, FNDC1, FNDC4, FOXS1, FSTL1, FSTL3, FZD1, GADD45B, GALNT1, GALNT10, GAS1, GASK1B, GJA1, GJB2, GLI3, GLIS2, GLT8D2, GNG11, GNG12, GPX8, GXYLT2, GYPC, HBB, HEG1, HOPX, HSPB8, HTRA1, HTRA3, ID1, ID3, IGFBP3, IGFBP4, IGFBP6, IGFBP7, IKBIP, IL1RAP, INHBA, ISLR, ISM1, ITGA11, ITGA3, ITGA5, ITGA9, ITGB1, ITGB5, ITIH5, KAT8, KCNC3, KCTD10, KDELR3, KDF1, KLF10, KLF2, KLF9, KRT23, LAMA4, LAMB1, LAMP5, LATS2, LBH, LEPROT, LGALS1, LHFPL6, LIF, LIMA1, LIMS2, LIX1, LIX1L, LMCD1, LMOD1, LOX, LOXL1, LOXL2, LOXL4, LPAR1, LRRN4, LTBP2, LUM, LXN, MAP1B, MAPRE2, MARCKS, MARVELD1, MCAM, MFAP2, MFAP4, MFAP5, MGP, MICAL2, MLLT11, MMP11, MMP14, MMP2, MRAS, MRC2, MSC, MXRA5, MXRA8, MYADM, MYL9, MYLK, NBL1, NDN, NID1, NKD2, NNMT, NR2F1, NRP1, NRP2, NT5E, NXN, OLFML1, OLFML2A, OLFML2B, OLFML3, OSBPL10, OSR2, P3H1, P3H3, P3H4, PALLD, PAPSS2, PARVA, PCOLCE, PCSK1N, PDGFB, PDGFC, PDGFD, PDGFRA, PDGFRB, PDGFRL, PDLIM3, PDLIM4, PDLIM5, PDLIM7, PDPN, PDZRN3, PHLDA1, PIM1, PKD2, PLAT, PLAU, PLK2, PLOD2, PLPP1, PLPP4, PLS3, PLVAP, PLXDC2, PMEPA1, PMP22, PODN, PODNL1, POGLUT2, POSTN, PPFIBP1, PROCR, PRRX1, PTGER2, PTGIS, PXDN, RAB31, RAI14, RARRES2, RASSF2, RCAN1, RCN3, RGCC, RGS16, RGS2, RGS5, RHOB, ROR2, RTN4, RUNX1, S100A10, SCARF2, SCD, SDC1, SDC2, SEC23A, SEC24D, SEMA3C, SEPTIN11, SERPINE1, SERPINF1, SERPINH1, SFRP1, SFRP2, SFRP4, SFXN3, SGCB, SH3D19, SH3PXD2A, SH3PXD2B, SHB, SKIL, SLC12A8, SLC24A3, SLC2A3, SLC39A14, SLCO2A1, SLIT3, SMIM3, SMOC2, SNAI1, SNAI2, SNX18, SOCS3, SORBS3, SPARC, SPARCL1, SPATA24, SPHK1, SPON2, SRPX, SRPX2, ST3GAL4, STC1, STMN3, SULF1, SULF2, SUSD2, SYDE1, TAGLN, TGFB1I1, TGFBI, TGM2, THBS1, THBS2, THY1, TIMP2, TIMP3, TLE4, TMEM119, TMEM158, TNC, TNFAIP6, TPBG, TPM1, TPM2, TSKU, TSPAN18, TSPAN9, TUBB2A, TUBB6, TWIST1, TWIST2, UNC5B, VASH1, VAT1, VCAM1, VCAN, VIM, WIPI1, WNT11, WWTR1, ZCCHC24

Column: DataSheet_1.docx-4-Name
Caption: (stable disease and progressive disease; n = 14). Patients’ clinical characteristics are shown in **Table S1**  Click here for additional data file
Genes (243): ACTA2, ACTG2, ADAMTS2, ADGRA2, ADRA2A, AEBP1, ALDH1B1, ANGPTL2, ANTXR1, ANXA2, ANXA6, APCDD1, AQP1, AXL, BASP1, BGN, BHLHE40, BMP1, BMP4, C11orf96, C1QTNF1, C1QTNF3, C1QTNF6, CALB2, CALD1, CAVIN1, CCDC80, CCL11, CCL21, CCN1, CCN2, CD248, CDH11, CERCAM, CFH, CHN1, CHST11, CILP, CILP2, CLDN11, CLIC3, CMTM3, CNN1, CNN2, CNN3, COL10A1, COL11A1, COL12A1, COL15A1, COL16A1, COL1A1, COL1A2, COL3A1, COL4A1, COL4A2, COL5A1, COL5A2, COL6A1, COL6A2, COL6A3, COL8A1, COL8A2, COLEC12, COMP, COPZ2, CREB3L1, CRISPLD2, CSGALNACT2, CTHRC1, CTSK, CXCL12, CXCL14, CYP1B1, DCN, DES, DIPK1A, DPYSL3, DUSP1, ECM1, EDNRA, EFEMP1, EGR2, EHD2, ELN, EMILIN1, ETS1, F13A1, F2R, FBN1, FBXL7, FHL3, FIBIN, FILIP1L, FKBP7, FN1, FNDC1, FSTL1, FSTL3, FZD1, GADD45B, GALNT10, GAS1, GASK1B, GJA1, GJB2, GLT8D2, GPX8, GXYLT2, HEG1, HOPX, HSPB8, HTRA1, HTRA3, ID3, IGFBP4, IGFBP6, IGFBP7, INHBA, ISLR, ISM1, ITGA11, ITGA5, KLF2, LAMA4, LAMB1, LAMP5, LHFPL6, LIMA1, LIX1, LMOD1, LOX, LOXL1, LOXL2, LOXL4, LPAR1, LRRN4, LTBP2, LUM, LXN, MARCKS, MFAP4, MFAP5, MICAL2, MMP11, MMP14, MMP2, MRC2, MSC, MXRA5, MXRA8, MYADM, MYL9, MYLK, NBL1, NID1, NKD2, NT5E, OLFML1, OLFML2B, OLFML3, P3H1, PALLD, PAPSS2, PARVA, PCOLCE, PDGFD, PDGFRA, PDGFRB, PDGFRL, PDLIM3, PDLIM5, PDLIM7, PDPN, PDZRN3, PHLDA1, PKD2, PLAT, PLAU, PLK2, PLPP1, PLPP4, PLS3, PLVAP, PMEPA1, PMP22, PODN, PODNL1, POSTN, PRRX1, PTGIS, RAB31, RARRES2, RASSF2, RCAN1, RCN3, RGS16, ROR2, RTN4, RUNX1, SCARF2, SEC23A, SEMA3C, SEPTIN11, SERPINE1, SERPINF1, SERPINH1, SFRP2, SFRP4, SH3D19, SLC12A8, SMIM3, SMOC2, SNAI1, SNAI2, SPARC, SPARCL1, SPHK1, SPON2, SRPX, SRPX2, SULF1, SULF2, TAGLN, TGFB1I1, TGFBI, TGM2, THBS1, THBS2, THY1, TIMP2, TIMP3, TMEM119, TMEM158, TNC, TNFAIP6, TPM1, TPM2, TWIST1, TWIST2, VCAM1, VCAN, VIM, ZCCHC24
